Paper: PMC8706135
Source: Rummagene, which extracts columns of genes from supplementary tables. Genes are given as human symbols even where the study used another organism, and not in the table's order.

Column: viruses-13-02456.nxml--Unnamed_0
Caption: by four clinical events: ICU treatment, need for mechanical ventilation (MV), TE, and death (**Table 2**)  Levels of selected circulating proteins and standard of care parameter (SoC) levels, interquartile ranges and significances (p-values) of the COVID-19 group with regard to the clinical endpoints hospitalization, intensive care unit (ICU) treatment, indication for mechanical ventilation (MV), thromboembolic event (TE), and death. Only analytes with significant discrimination either between non-COVID-19 and COVID-19 patients, or within hospitalized and non-hospitalized COVID-19 patients are shown. Only p-values < 0.001 are depicted in boldSoC analytesCRPPCTWBCLDHPEA analytesADMCCL23CTSL1CXCL10CXCL11CXCL5DCNGal9HGFIFNgammaIL18IL18R1IL27IL6KIM1LIFRLPLMCP1MCP2MCP3MERTKMMP1MMP12OPGPDL1TNFTNFRSF10ATRAILR2
Genes (26): ADM, CCL2, CCL23, CCL7, CD274, CRP, CTSL, CXCL10, CXCL11, CXCL5, DCN, HAVCR1, HGF, IL18, IL18R1, IL27, IL6, LIFR, LPL, MERTK, MMP1, MMP12, TNF, TNFRSF10A, TNFRSF10B, TNFRSF11B
